Paper: PMC4521153
Gene lists read by software from the paper's tables and supplementary files (Rummagene). Names were converted to human gene symbols, whatever the organism studied; row order is not kept.

Column: srep12691.pdf-1-Anticodons
Genes (5): ITGA2B, GCA, GLYAT, GGT1, TGM2

Column: srep12691.pdf-3-Codon_1
Genes (16): DOCK11, GLS, GGCT, ITGA2B, SERPINA1, GAA, GUCY2C, GGT1, AGT, MPG, ATM, AGA, GCA, QPCT, GLYAT, GCG
